Paper: PMC9977998 (part 3 of 3)
Source: Rummagene, which extracts columns of genes from supplementary tables. Genes are given as human symbols even where the study used another organism, and not in the table's order.

Column: Table_3.xlsx-P_USvA_1_3-Gene
Caption: Monocellular_MAIT  Click here for additional data file
Genes (142): ALYREF, ANP32B, ARID1A, ATP5F1B, ATP6V1G1, ATXN2L, BPNT1, CAPZA2, CCAR1, CCT4, CDC40, CES1, CLNS1A, CNOT1, CNPY3, CPOX, CSE1L, CTPS1, CYC1, DBI, DEK, DFFA, DLD, DNAJB4, EDC4, EIF3D, EIF4G1, EPS15L1, ERO1B, ETFA, EWSR1, FAM107B, FAR1, FBXO30, FDFT1, FUS, GNS, GOLM1, GRIPAP1, GTF2F1, HADHB, HCFC1, HLA-A, HLA-B, HNRNPH1, HNRNPR, HSP90AA1, HSPA6, HSPE1, IFIT1, IFIT3, IRS2, KRT9, KTN1, LARP4B, LDHB, LONP2, MAP1S, MAPK1, MATR3, MEMO1, NEDD8-MDP1, NKRF, NSUN2, NUMA1, NUP153, OXSR1, PABPC1, PAICS, PBDC1, PCID2, PCYT1A, PDXDC1, PGK1, PIN1, POLR1F, PPID, PPIF, PPP1R8, PPP4R2, PRKCD, PRKCSH, PRPF38A, PSMC6, PSMD4, PSME1, PSME2, PSME3, PSPC1, RAB11FIP1, RAB6A, RBBP4, RBM12, RBM27, RNF40, RPL10A, RPL23A, RPL27, RPRD1B, RPS28, RRBP1, RRP1B, SAE1, SART3, SCAF4, SDCBP, SEC24A, SEC61B, SEPTIN7, SERPINB12, SLC39A7, SMCHD1, SNAP29, SP100, SRP14, SRP72, SRSF9, SSB, SSR4, ST13, STAT3, STIP1, STK10, TACC1, TGFB1, TOP2A, TOR1AIP1, TPT1, TXNDC12, UBAP2L, UBE2O, UPF1, UQCRC2, USF1, UTRN, VAMP2, VAV2, VDAC3, VPS26A, VPS29, YTHDF3, ZC3HAV1

Column: Table_3.xlsx-Diff_USvA_1-Gene
Caption: Monocellular_MAIT  Click here for additional data file
Genes (107): ALYREF, ANP32B, ATP6V1G1, BPNT1, CAPZA2, CCAR1, CCT4, CLNS1A, CNOT1, CNPY3, CPOX, CSE1L, CTPS1, CYC1, DBI, DEK, DFFA, DLD, DNAJB4, EDC4, EIF4G1, FAM107B, FAR1, FDFT1, FUS, GOLM1, GRIPAP1, GTF2F1, HCFC1, HNRNPH1, HNRNPR, HSP90AA1, HSPE1, IFIT1, IFIT3, LARP4B, LDHB, LONP2, MAP1S, MAPK1, MEMO1, NEDD8-MDP1, NKRF, NSUN2, NUMA1, NUP153, PABPC1, PAICS, PBDC1, PCID2, PCYT1A, PDXDC1, PIN1, POLR1F, PPID, PPIF, PPP1R8, PRKCD, PRKCSH, PRPF38A, PSMC6, PSMD4, PSME1, PSME2, PSPC1, RAB6A, RBBP4, RBM12, RBM27, RNF40, RPL10A, RPL27, RPRD1B, RPS28, RRBP1, RRP1B, SAE1, SART3, SCAF4, SEC24A, SEPTIN7, SERPINB12, SLC39A7, SMCHD1, SRP72, SRSF9, SSB, ST13, STAT3, STIP1, STK10, TACC1, TGFB1, TOP2A, TPT1, TXNDC12, UBAP2L, UBE2O, UPF1, UQCRC2, USF1, VAMP2, VAV2, VDAC3, VPS26A, VPS29, ZC3HAV1

Column: Table_3.xlsx-P_USvI_1_3-Gene
Caption: Monocellular_MAIT  Click here for additional data file
Genes (65): ACO1, ADAR, APLP2, ARID1A, ARK2N, ATP6V1G1, ATXN2L, BCAP31, CCT3, CCT7, CDC5L, CHCHD2, CNBP, CYB5A, DNAJC3, EHD1, EMD, EPS15L1, ERO1B, FABP3, GNAS, GNB2, GORASP2, GSN, GTF2I, H1-3, HAUS6, HEBP1, IER3IP1, IFIT3, IGF2R, ITGB1, LAP3, MBD2, MESD, MRC2, NCAPG, PARK7, PBDC1, PDIA6, PLAUR, PPP1R10, PSMC2, PUF60, RAP1B, RASA3, RB1CC1, RBBP4, RBM12, RNASET2, RNF40, RRP1B, SBNO1, SDF2L1, SEC63, SETSIP, SLU7, TOMM70, TOR1AIP1, TPX2, TXNDC17, UBE3A, UCHL5, VAPB, ZFAND3

Column: Table_3.xlsx-Diff_USvI_-1-Gene
Caption: Monocellular_MAIT  Click here for additional data file
Genes (11): APLP2, ARID1A, ARK2N, CNBP, GNAS, PARK7, PPP1R10, RASA3, RNASET2, SBNO1, UBE3A

Column: Table_3.xlsx-Diff_USvI_1-Gene
Caption: Monocellular_MAIT  Click here for additional data file
Genes (31): ADAR, ATP6V1G1, ATXN2L, CDC5L, CHCHD2, EHD1, EMD, EPS15L1, FABP3, GNB2, HEBP1, IER3IP1, MRC2, PBDC1, PDIA6, PLAUR, RB1CC1, RBBP4, RBM12, RNF40, RRP1B, SDF2L1, SEC63, SETSIP, SLU7, TOMM70, TOR1AIP1, TPX2, TXNDC17, UCHL5, ZFAND3

Column: Table_3.xlsx-Upregulated_Mono-_and_bicellula-Gene
Caption: Monocellular_MAIT  Click here for additional data file
Genes (23): ALYREF, FUS, HNRNPR, HSP90AA1, HSPE1, IFIT1, IFIT3, POLR1F, PRPF38A, PSME2, RBBP4, RPS28, SCAF4, SEC24A, SMCHD1, SRP72, SRSF9, ST13, STIP1, TOP2A, TXNDC12, UBAP2L, UPF1
